Paper: PMC11762289
Source: Rummagene, which extracts columns of genes from supplementary tables. Genes are given as human symbols even where the study used another organism, and not in the table's order.

Column: 41598_2025_Article_87411.nxml-Table_3-Identifier
Genes (7): CLIC1, PRB3, MSH5, WHR1, GPANK1, BAG6, C6orf47
